Source: Rummagene, which extracts columns of genes from supplementary tables. Genes are given as human symbols even where the study used another organism, and not in the table's order.

Genes (6): CLDN5, LRAT, OCLN, PECAM1, RBP1, STRA6
Column: nihpp-2023.04.11.536348v1.nxml--Antibody_Target
Caption: cell-derived (iPSC) brain microvascular endothelial-like cells (BMECs) display BBB-relevant markers using commercially available antibodies (**Table M1**)  Antibodies and staining information for immunocytochemistryPECAM1CLDN5OCLNTJP1 (ZO-1)SLC2A1 (GLUT1)ABCG2 (BCRP)ABCC1 (MRP1)STRA6CRBP1LRAT

Paper: PMC10120720
